Paper: PMC12012187
Source: Rummagene, which extracts columns of genes from supplementary tables. Genes are given as human symbols even where the study used another organism, and not in the table's order.

Column: 41598_2025_Article_97661.nxml-Table_2-Unnamed_0; 41598_2025_Article_97661.nxml-Table_4-Unnamed_0
Genes (10): ATP5PF, F3, F7, F5, F9, F2, F12, F8, F10, F11
